Source: Rummagene, which extracts columns of genes from supplementary tables. Genes are given as human symbols even where the study used another organism, and not in the table's order.

Genes (22): RAP1GDS1, POLR2B, RPS9, KRR1, RALBP1, TBCC, RPS4X, CAV2, STAM2, SEPTIN2, CTNNBL1, HIVEP2, POU2F1, MYH10, FBXO6, FRG1, SIRT6, CNTN5, SEC62, TREX1, FUBP1, AK1
Column: pone.0034136.pdf-0-Gene_Name

Paper: PMC3323619
